Paper: PMC8248359
Source: Rummagene, which extracts columns of genes from supplementary tables. Genes are given as human symbols even where the study used another organism, and not in the table's order.

Column: fgene-12-654792.nxml--Gene
Caption: IFNG rs2430561, and IL4 rs2070874 had scores of 1b, 1f, 2b, and 2b, respectively (**Table 4**)  RegulomeDB score for all of these 23 selected SNPsIL-1βIFN-γIL-4COX2IL-10TNF-αMMP1VDRCTSGIL1RNIL-6IL-1αTLR4TLR2IL12B
Genes (11): IL1RN, IL12B, IL6, MT-CO2, TLR2, IL4, TLR4, MMP1, CTSG, VDR, IL10

Column: fgene-12-654792.nxml--Gene_symbol
Genes (9): CXCL8, TLR4, IFNG, TNF, TLR2, IL6, IL4, IL17A, IL10
